Paper: PMC10330886
Gene lists read by software from the paper's tables and supplementary files (Rummagene). Names were converted to human gene symbols, whatever the organism studied; row order is not kept.

Column: v1.xml-Table_1-Unnamed_0
Genes (12): RGL3 MICA FTO PGR WNT3A UPB1 FGL1 ZNF831 FLT1 MECOM FGF5 SH2B3

Column: v1.xml-Table_2-Unnamed_0
Genes (6): ZNF831 NPR3 PREX1 MECOM FGF5 RGL3
